Gene lists read by software from the paper's tables and supplementary files (Rummagene). Names were converted to human gene symbols, whatever the organism studied; row order is not kept.

Genes (8): PPA1, MPC1, FSCN1, MRPS23, SHH, PPARGC1A, PPRC1, TRAP1
Column: cancers-14-04503.nxml--Genes
Caption: that eight ORGs genes were identified to be substantially correlated with overall survival (OS) (**Table 1**)  Univariate COX regression analysis of eight OXPHOS-related genes in COAD in the training setMRPS23PPARGC1ASHHFSCN1TRAP1MPC1PPRC1PPA1

Paper: PMC9496738
